Paper: PMC12721125 (part 72 of 164)
Source: Rummagene, which extracts columns of genes from supplementary tables. Genes are given as human symbols even where the study used another organism, and not in the table's order.

Column: peerj-13-20467-s006.xlsx-c5_go_v2023_2_Hs_symbols-Unnamed_195
Genes (852): DCUN1D5, RPF1, STAT5B, EEF1A2, FOXC1, ZFYVE28, H2BC8, LAMP3, RELN, TADA2A, FLOT2, HECTD1, SLC15A1, ZFAND2A, H1-0, CARM1, ZFP36L1, MAFB, PAX2, TRAPPC11, RAB8A, CLCA1, PTCH1, PHIP, GSK3A, IFNL1, SLIT1, SLC7A5, IRGM, DIRAS1, KAT5, CUL4A, CSRP3, DLG4, MAGI1, PLA2G6, SLC51B, RELA, SHH, CAV3, TRPC3, RICTOR, MYO6, TBX5, KCNV1, SCO1, ERBB3, CD81, DHCR24, MUL1, EDN1, CCL2, CAMK4, NKX2-3, FOXE3, TGFB1, BCL2L1, FZD4, PRMT1, NAGK, CDH4, TPP2, TGOLN2, CLIP3, SLC6A1, IFNGR1, UQCRH, INPP5K, CAPN1, EGFR, RNF10, ELAVL1, PML, B3GAT2, CEP43, SESN1, MAML1, CEP85, FOXB1, SAPCD2, NBAS, KRT1, DBX1, CAMK2A, HSPA1L, JDP2, CREBBP, PYCR1, FBXW7, ENTPD4, PAX6, CCAR1, GCG, RBM46, ISL1, MNS1, ZEB1, CYP26A1, THBS3, HNRNPD, VPS51, EFHB, CCL11, CRKL, IL36B, CXCL11, HLA-DPA1, OAS2, MUS81, NUS1, CDK12, CCDC13, NPPC, SMARCD1, NONO, LMX1A, CSF3, CDCA7L, PINX1, TBC1D13, FERMT3, TBX21, RASA4, CNOT9, DRAXIN, PI4K2A, ISCA1, GPIHBP1, NRP1, FAAH, SGTA, SEMA4D, HOXA5, UCN3, GALR1, CCR10, EFNA5, METTL2A, MME, EDNRA, EIF4E, LRRC4C, CHRM2, CDC20, EXD2, SPTBN4, TRAK1, PARL, BCS1L, NPY5R, DLEC1, SAA1, GLI3, DEFB135, HLX, RBP4, SMAD3, GRAMD4, LPAR1, PTGDS, PDCD6IP, BTK, KIR2DL4, NFATC4, USP18, OSBPL7, TMBIM1, FZD1, CTSZ, CYP4F2, RPS19, TUNAR, ALOX15B, CATSPERD, PISD, CD36, GPM6A, HRAS, MTREX, INO80, POLR3F, RFX3, PPARGC1A, KCNK3, EIF2AK1, NOS1, HLA-DQB2, OVOL2, IRF4, ROCK1, DHRS7B, LPIN1, JAK2, RND1, FCN3, EYA3, VPS13A, POMGNT2, RBBP8, PHLPP1, NPHP3, SNAP23, HDAC6, CD2AP, KCNJ11, MAPKBP1, F7, SAMSN1, PDX1, FAU, CDH2, PCID2, SLC38A3, KCNC1, SRSF3, MAD2L2, SIX4, EFNA3, FBXL19, LTBP3, TRAF3IP2, LHX2, CNTD1, RNF149, MTHFR, CRIPTO3, PRKAG3, KNG1, TAF1, CST3, HHEX, CNGA4, CCL24, LY96, SLC16A12, IL11, KCNE5, CT55, HSPA1B, XPO4, GPHB5, ETV5, NEFL, TRPV1, PDGFRB, KHDC3L, HGF, EFHC1, CLEC4A, FZD7, RARA, P2RY12, TM9SF4, HCN1, GDF3, SOCS1, TDO2, SPOCK2, SRD5A1, FXYD3, RAE1, GJD4, XRCC4, LRPAP1, NKX2-1, OR2M5, CTNNB1, FOS, EBF2, TNNT1, PHF20, TACC3, PRCP, PGR, CD44, FABP2, CD46, PDCL3, GATA1, CATSPER1, LRFN5, RBBP4, RAB21, TRAF2, NLRP5, PRKN, KCNJ16, NUP62, DERL1, CACNA1C, SETDB2, SYNJ1, CFAP54, NAGLU, CTTN, IQGAP2, G3BP1, MVP, HTR3B, SMARCE1, NCKAP1L, HMGB2, SEMA3G, HYAL1, MEIKIN, RAD21, RARRES2, KANK1, OR14A16, CNGB1, CDK1, GSTO2, FBXO43, GSK3B, SUN2, TGFB1I1, PRELID1, RSL1D1, MIF, PIK3CA, CCNB3, ST6GALNAC1, LCK, PSEN1, HLA-DOB, GYS2, BMF, CYP4A11, ZAR1L, TPPP3, SLC8B1, SERTAD2, CDH13, SLC11A1, HMOX1, GRK2, HERC2, CCDC186, CATSPER4, CARD10, DNAAF4, S100A14, DAB2, CRYZL2P-SEC16B, SLC29A3, CASP10, FGFR4, CLOCK, PTPN23, KANK2, DPY19L4, CLDN34, CYP51A1, FBXL13, FGF8, PINK1, RDH13, MED1, TNFSF4, IL1B, CNTN2, HLA-F, SLC9B2, ERC1, ELANE, TLR3, ZW10, VEGFA, BCHE, TMEM106B, RAP1B, IGF1, TAF11L3, LEF1, PIK3CG, DNAJB1, CTSH, CHRNA4, FYN, FKBP6, FXYD5, XIAP, STX3, MTMR1, FGG, KCNJ3, PCDHAC1, SYNE1, TCF15, FGF22, SLC5A8, NGFR, DOC2B, PLXNA4, MAN2A1, S100A8, IFT38, POT1, NLRP6, PNPLA4, HEXB, TIE1, DUSP16, MX1, CLDN3, NLGN3, IDH2, GATA6, SYN3, MATR3, TRIM32, CD200, RAB31, TRMT5, STK39, SNCA, BDKRB2, DUSP10, PPP1R9B, GARNL3, IRF1, HOMER1, CYP19A1, TNFRSF14, TEX19, SPRY2, TPCN1, COX19, DPF1, KMT2A, INHA, CLEC6A, YARS2, DKK1, LIMS1, TRAP1, PHB1, XAB2, IGL, CLCN2, NDUFB1, RAB5B, FLII, CXCL9, FA2H, BRCA1, FXR2, DHX36, KAT2A, CD86, DNAAF10, DTNB, MAPK3, GIT1, EPS8L2, PLEKHG3, RPL6, SCRIB, PTK2B, PDCD10, CLEC10A, RIOK3, RAD50, NSMF, GNA12, MFAP4, DBP, SLC9A6, RHOA, PIF1, TNP2, CHP1, CRYAB, COQ8B, DDX17, PDGFA, METTL21C, TSPAN1, CSNK2A2, TNFSF13B, LMOD3, IL26, UROC1, GLRA1, LOXL1, RPS3, PTGS2, OGT, PPP6C, HES1, EGR1, FGB, FBXL15, EPO, GLB1L2, FOXF1, EEF1E1, PRNP, GRAP, SCRT2, RIC1, HES7, TGM2, GDF9, FGFR1OP2, APPL2, MYH3, PPARG, PF4V1, SH3PXD2A, STK3, DCHS1, ECT2, CHAC1, PKNOX1, FKBP10, BPNT1, KIF1C, SLIT2, NDC80, MACROH2A1, DNM1L, EPHB2, TMEM38B, SDF2, CCN3, UBE2L3, LZTS1, PEF1, SH3RF3, YY1, SERPINB9, INHBA, PCK2, NDUFV3, C5AR2, SCN1B, TOP1, WNT1, IHH, HLA-A, SFRP1, TBC1D14, GCH1, SVEP1, HUS1, GH1, EFNB3, RGS7, CUL3, RBMXL3, NSMCE3, SYT4, INS, RFX6, DDX23, SCG5, FGF23, NDUFB10, RYR3, VPS35, TRPV4, CR1, GLB1, PTEN, SLC8A1, UNC13B, HCLS1, OAZ3, MPC2, USP8, PLCL2, WASHC1, CXCL8, DPP10, G3BP2, CRHBP, TERF2, KIF3B, GRIA1, CHGA, ATP6V1G1, DLL1, GPR37, SEMA5B, BLOC1S5, CIB1, MTPN, CHMP4C, PLCG2, USP50, HPX, IGLL1, C1QBP, NPM1, ELF2, TNFRSF1B, SYP, CALHM3, TGFB3, MCUR1, SMARCC2, INPP5J, KLRC4-KLRK1, CTNND1, ING2, NOTCH3, TFCP2L1, TBC1D17, PALS1, MCU, HBEGF, RAB3D, CCL15, HTR3C, NMI, INTS10, RSPH14, TDP2, SYT11, TMEM100, LMOD2, F2RL1, FIRRM, TTC29, CLDN5, JPT2, ATAD2, DDX56, NAB1, DRD2, TP53BP1, GPC4, BNIP3L, SHANK1, CUL5, SETD2, CSDE1, GSN, KLF10, PARK7, CARMIL2, DCP2, PAFAH1B1, STAC3, RAD51, TRIM58, ERN1, KCNC2, PITPNM1, GRM8, NECTIN1, TNNC1, HMGCR, DERL2, HAP1, SLC9A4, ENTR1, TCFL5, IFNE, CASQ1, FGF9, SELENOK, FGFRL1, FURIN, POLR2A, MYADM, LEPROT, CFAP43, RPS11, UPF1, RNF207, CPEB1, BLOC1S1, ELP6, SLC41A1, SRR, VASP, ZMYND8, PPP2R5B, HAUS8, NPPA, CORO2A, TCF3, PRMT8, HES5, GPS2, LRRTM1, DDIT3, SLC39A8, GBF1, GAB2, PRKCZ, GPR32, HIP1R, KLK6, ULK1, LONP1, PHB2, UNCX, HOGA1, SMAD6, NPRL3, MAP3K7, CEP350, EME1, ATP6V1A, CD68, HADH, SLC1A5, LSS, LPAR3, NMBR, PRDM15, TGFBR1, CEBPB, CDCA2, CNTNAP1, PTPRC, CAPN10, CFHR2, STARD10, SAR1A, TWNK, RTBDN, EPHA3, WNT5B, HSF1, SMPD1, DCAF4L1, EXOSC8, CHRAC1, OR2J3, IFT27, RRP1, ESRRG, JAM2, RIN3, PELI1, MDK, FOXO1, USO1, NAT10, MAPT, ATRAID, PTH, CRP, CSPG5, IL9, NRAS, MTCH1, HPS6, FBXL2, ERP29, XDH, PDCD5, HNRNPR, DNA2, DOK5, GNAT1, PSAP, LTF, PSEN2, KCNA10, COXFA4L2, PMM2, CD4, GNPAT, SCEL, MT3, RAB11FIP2, ITGB1, KCNJ1, CD274, CPAP, CORO1C, DIP2A, SAMTOR, NRARP, SCNN1B, CYGB, EIF2AK4, STYXL1, CCR8, DGKQ, ZNF746, DERA, MYO3A, ITGA2, EPHB3, OAS1, SLU7, PTAFR, CYP4F11, SLC5A10, CIT, ST8SIA1, DOLK, OR4C45, TRIM72, CORO2B, SNX12, SRM, PIK3CB, SPIN2A, UGT2B17, INPPL1, CALCA, CDKN2A, SOX5, GLO1, NAV3, LRCOL1, PRKACG, KCNC4, CNTN5, GPR137B, TNC, CPLX2, PDPN, ITGB3, MERTK, SUV39H2, GIGYF2, NFATC1, CYC1, VAMP7, FOSL1, PRKAA1, ZNF653, NCK1, CFAP91, NOLC1, TSPO, EPHA4, KRTAP6-3, WASL, RRAS, DNAH8, GPAM, FBXL5, CFAP45, KMO, TMEM87A, CCL4, CLIC1, NUMA1, TEAD4, RAB35, PRR5L, DEPDC5, PRDM9

Column: peerj-13-20467-s006.xlsx-c5_go_v2023_2_Hs_symbols-Unnamed_196
Genes (859): VIP, TEKT3, CMA1, SLC9A5, MCUB, CDH17, FADD, GSK3B, NCK2, LTA, RGS4, FLNA, EFNA1, HTR3D, CAMK2D, ERC1, RAB9A, NR1H4, DRD3, RB1, GRIK1, NDRG1, LRP2, BOK, FBXO11, SNAI2, FGG, SLIT1, G3BP2, DCPS, GPAT2, SYNDIG1, INTS11, MCOLN1, PYCR2, PHETA1, TEK, PRDM8, PINK1, LRRTM2, CATSPER2, MAVS, MMP14, TAF11L4, MAGEL2, XIAP, CHTF18, SCNN1B, DESI1, LRIG2, WNT1, FGF10, DHRS2, TBC1D17, FBXL14, GCK, CAPN2, FXYD4, IQGAP3, NLE1, GRB2, TRMT6, CFHR3, HSPA1A, EEF2K, VPS35, S100A9, OR2K2, SRSF7, KAT5, YRDC, SNX10, NEK2, KCNH2, CYP7A1, GLB1L3, DMP1, ST6GALNAC2, TTI1, RAPGEF2, FABP3, VSIG4, GJA8, CFAP58, RANGRF, DIO3, VSTM5, PRKAA1, INSIG1, GAPDH, NUCKS1, CYP51A1, PHB2, CFAP95, VCP, PCDHAC2, RARB, PTPRJ, KIF22, MTCH2, TRAPPC12, PTAFR, UQCRHL, CFAP44, PIKFYVE, SMN1, ISCA2, NPR2, SLC15A2, MX2, EME2, MALT1, RGS8, NDUFB11, JUN, PLAA, CYTL1, PIBF1, MYBPC3, NAPRT, IRS2, FNTA, SLIT2, NOMO1, STRC, SERTAD3, CYBB, HTR5A, GBP2, CHD8, MTHFS, GPR155, NOS1, DGKZ, TYR, PTEN, LRP1, CORO1C, ZNF418, GPLD1, RHOG, YY1, HLA-DRA, DRD1, MET, SLC45A2, KAT6A, RAB34, HSD11B2, PHF10, CLN3, GPR158, CUEDC2, CD300A, HSD17B6, CEP85L, EPHA4, RRP12, METTL21C, LAMTOR5, SYPL1, CLEC4G, CCAR2, TMED2, CCL16, CNTNAP2, PF4, S100A12, ATP6V1G2, RPS12, RANGAP1, SPOCK1, GRIA2, ST8SIA2, CDH13, UGT2B28, PHAX, PDCD6IP, PDE4D, DPP3, CLDN1, CPLX3, PTGES, CCL13, CHRNA3, KPNA1, SLC9B2, SIRT1, EPO, TLR4, IL10, ITGB3BP, PALM, TPSAB1, ELF4, WBP1L, TOP2A, ITGB1BP1, CDH23, CRISP3, PARP1, NOP10, GJA1, HLA-DPA1, TEFM, IFRD2, POM121C, HGFAC, OR4C46, C1GALT1, DHTKD1, GSTP1, MVK, HLA-DMA, GRIK2, IGLL5, RICTOR, S100A10, NOD2, KIAA0319, RPF2, ETS2, PHLPP2, NPHP4, SCO2, NPLOC4, TADA2B, PTPN22, IFT43, VEGFC, FCRL3, PPIA, OR14A2, DEFA5, KCNV2, FZD2, GNAZ, TBC1D14, PRPS1L1, ROPN1, TGM1, MYO16, PTK2B, RFX6, C1QTNF1, FGF23, CKAP2, EDN1, KRTDAP, EIF4H, KCNC2, UCN, SOCS2, UROD, FBXO5, MYOD1, GRK3, MTMR14, TRPM1, CRTAM, MARCO, CHID1, FGF9, SELL, ELAVL4, RARA, DIP2B, HECTD2, CTAGE1, HDGFL3, PXK, POSTN, OGG1, SH2D1A, CSPG5, CP, PRKAA2, OBSCN, TBCE, IL6, CCL20, CTSK, FKBP8, NKX2-5, DDX21, SAR1B, CASS4, TIMM50, CD2BP2, IL1R1, ROR2, FRA10AC1, LONP2, SMC1A, EFNB2, PER2, ULK2, EDN2, LTBP1, MEN1, OCSTAMP, RCE1, DDA1, FXYD6, C8orf44-SGK3, RSF1, PELI2, RAD51, CLPP, PPP2R5C, ZFHX2, ERP29, PRR7, DTNBP1, RELN, HMGCS1, SPRY3, FER, RIPOR1, LEP, CD200R1, FGF1, CYP4A22, TERF2IP, MPP1, TRIM37, EXO1, BPNT2, SNCA, HAX1, POMT1, NME1, HTR3C, HRAS, KATNA1, CUL4B, TAFA3, PDGFB, H2BC9, SPTBN5, PUM1, CARD14, IL12B, HPGD, MAMSTR, SRD5A2, MERTK, SLC16A13, DNAI1, EIF2B1, RBMY1A1, PRKAR1A, BCL2L10, TGFBR2, SYNJ1, NUMB, HOXA7, BECN1, CEMIP, LMAN1, CACNA1D, ODC1, PLSCR1, CHRM3, IL5, BLOC1S2, ZNF385A, METTL2B, NEB, SLC1A1, CDCA5, CD74, RAB7A, AZGP1, TREM2, DPF2, STAT6, GARRE1, COL2A1, KLHL25, GPC3, FOXO3, RAB40A, TREX1, SNX3, ATAD2B, CDK12, LPAR3, FOXG1, HMBOX1, FBLN1, CERS2, FAM174B, PBK, STX4, DNAJB9, ALOX5, LPAR1, RNF150, NPHP3, PPTC7, SMARCD2, DMD, PID1, SOX6, SLC4A1, GAS6, MTRR, CX3CL1, PKP2, NTF3, FZD3, UBQLN4, TBC1D19, CCDC170, CSRP3, S100A7, DCAF6, TSC2, TBCD, NEK4, MTHFR, CCND1, CALHM4, CYP26B1, CCR2, SLC44A1, CSTPP1, FHOD1, KCNJ12, CNTN6, USP38, RBM46, EBF3, ERBB4, DMWD, ZFYVE9, NOS1AP, SMPD3, SGTB, DKK3, SELENOS, DGAT1, HERPUD1, GCLC, TAF1, MIA, CDT1, CORT, PLA2G2D, FCGR1A, DNAAF11, DNAH10, SETD6, PSEN1, EPHA5, GAL, SHANK3, INHBB, SLC41A3, KLF15, NAPEPLD, DMC1, TMEM108, TNNI3, SAMD1, IL21, GLMN, NDFIP1, MT3, EIF2AK2, UBQLN1, HDAC6, HMGN1, USP8, FPR1, EXOC6, FGL1, TFRC, DOLPP1, CORO2B, CAMK2B, IRF3, SLC22A1, C4A, GLRA2, SLC8B1, CAMLG, SIRPA, NCBP1, KCNE1, PLEKHG2, GNA13, PRKCE, VDAC2, MARCHF2, PMS2, RAB7B, UVRAG, EYA4, TRIM59, IRS1, UCP2, GCGR, EMG1, ZBTB7A, KCND1, PEF1, ITGAM, DAB2IP, PRXL2A, IMPACT, NOTCH2, TBX2, CD151, EGR3, TIGAR, SERINC3, NUDT2, SORBS1, CNTFR, HLA-G, ISL2, SEMA4A, CDC50A, GSN, TRAF6, SH3PXD2B, INHBA, CAVIN1, ITGB4, YBX1, CSF3, EPB41, CYCS, FGFBP1, FZD9, UBE2L5, TNFSF4, NOX1, PARP2, PRMT2, RBBP6, ROCK1, HDAC1, SEMA4D, EPHB2, H1-1, TH, TRIOBP, LYN, CNN2, HOMER2, PKD1, CAB39, MED10, EVI2B, RSPH3, CATSPERE, PTCH2, RSPO2, GAP43, IRAK3, IL13, OPN3, RHO, TNFSF11, LMOD3, SFRP2, EGFL6, CAV1, SORL1, TMEM65, CDC25A, TFAP2A, DHX9, MAFF, CLEC7A, ERBB2, CTCF, VAMP2, DEFB136, BTD, LZTS3, HCRT, KANK3, ITGB3, MAP2K4, NPM2, MYH4, PTH1R, WDR77, PSAP, DYNLT1, AQP8, PIK3R1, EGLN1, NTN1, CTNNA2, PDCD6, FYN, MECP2, WNT3, CTSA, SUV39H1, GLDC, LPIN2, PCM1, HGSNAT, TMEM165, B3GAT3, IGF1, DCAF4L2, CYLD, GPM6A, SHISA3, HUS1B, CASK, CDH3, RNF6, RIPK1, RIMS2, CYP4F12, EPHB3, LIMS2, CLEC14A, POU2AF1, PSMC3IP, DDN, GIT1, NBDY, RIPOR2, GJE1, MICOS10-NBL1, KCNJ2, HNRNPU, CD47, INO80, NOD1, CASP3, STRIT1, RASGEF1A, DLG1, PITPNM1, RAB11FIP1, CDH5, CLDN4, HLA-DPB1, HMGB1, POU4F1, GDI1, EEA1, WNT10B, CDK10, SLC52A1, TDRD1, GJB2, PLXNB1, TMEM38A, SUZ12, CPEB2, FBXL7, EFHC2, TLK2, EMILIN1, KLRD1, SYNE2, PAX2, ERGIC1, KIT, STK11, LEPROTL1, CSF2, OR2M7, HGS, SHROOM4, HHIP, TRAK2, PRICKLE1, TNC, TNNT2, PAFAH1B2, CALY, BMI1, ZWILCH, DCN, SMARCD1, SYAP1, HPRT1, SEMA4F, EGFR, PDGFD, NAB2, PUM2, CXCL12, TXN2, NDUFA5, DUSP19, CDK2AP1, VPS11, RAB25, PPARA, SFRP5, KRT8, NR0B2, NKTR, F8, FOXC1, SPIN2B, BCKDHA, IDH3A, GYS2, GOT2, IFNL1, CNGB1, KCNJ5, CARMIL1, CITED2, NEK6, CENPK, PSEN2, CTNNBL1, INPPL1, LYPLA2, CD6, ZDHHC13, CTNND2, MALRD1, TGFB2, BLOC1S6, YWHAE, GRAMD1A, CDA, MAP3K8, SCRIB, NAIP, IRF7, CCNG1, CCL5, HCN2, CPNE1, SLC39A14, TNF, PEMT, CDC25B, DBX2, TRIM28, CFAP52, DDX24, HESX1, KYNU, SESN2, LRRC7, HEXA, CDC23, FABP5, OPHN1, RIC8A, CCDC47, CTNNBIP1, KIF3C, CCL26, NR1H3, FIS1, TNFSF9, SYT5, LRRC19, CXCR1, SLC5A9, WDR1, P2RX4, KRT10, LIPK, DOK6, ATP6V1B1, SMAD3, DSC1, H6PD, SHARPIN, CORO6, CSNK1A1, DUSP22, VPS52, TPCN2, SDF2L1, TNFSF14, OAS3, STK4, SYP, CHMP5, TMED10, TUBA1A, INTU, CD40, FUS, ID2, GPR37L1, EEPD1, PHF8, WNT8B, TIFAB, SLC5A11, HES5, SCN2B, POLR3G, KREMEN1, KCNA2, TPGS1, GATA2, RFPL1, IFNG, MTCL2, KCNV1, CEP41, MAD1L1, IL4, POFUT1, HSPA4, CLEC4F, NFIA, NOS2, MYO3B, CHRNA7, JTB, CLCN3, FOXC2, GPR171, NLGN4X, LTBP4, PPARGC1A, ENTPD5, RAB23, TRPV5, CREB3, CYB5A, EXOSC9, NFE2L2, JAM3, PNPLA5, CLIC5, CAPN11, KCNK4, PITPNM2, SRC, PTH, RHOB, TECTA, CLNK, MAP2K1, ZMPSTE24, SPOCK3, PKIA, ZNF365, FNDC3A, RPLP0, DGKQ, CASP2, VASP, TTLL1

Column: peerj-13-20467-s006.xlsx-c5_go_v2023_2_Hs_symbols-Unnamed_197
Genes (850): CTHRC1, LPXN, CORO6, PDE2A, FGFBP3, ST8SIA3, TRAPPC13, UNG, TBC1D23, DAB2, RHOA, SOCS1, SOCS3, SLC39A5, KCNQ1, BLTP1, FMN1, DLG1, TRPM2, GRK4, CDADC1, SFRP1, REN, THRA, OR4C5, MICU1, RAB26, UGT2B4, DLG2, COA8, VSIR, YBX1, PRKG2, PTGES2, RRP15, KIF25, CAPNS1, MAP3K9, DSC2, CAVIN2, VSIG4, SERINC3, RGS9, PVR, CLRN1, LDHC, NPC1, ZNF804A, PBRM1, TTLL12, NR1D1, PHACTR4, EGFL7, TAPT1, CARD16, TP53, CHRM4, CPE, PCK1, LAMA3, FABP5, SIRT1, HEXB, ZWINT, BORCS5, MAP3K7, SPOCK2, TXNIP, TMEM107, PDGFRA, FGF3, ENTPD6, MAP2K4, TNF, SLC6A1, IPO7, KCNE1, FGFR1, BRCA1, PELI3, CLPX, DEFB4A, SELP, LTF, KIF4A, CTCFL, INSR, IL12RB1, RAB11A, DDX25, ZPBP2, HGF, WBP2NL, INSIG2, RBBP7, NBN, EIF2AK3, DDAH1, HCAR2, MBTPS1, ALOX5AP, WIPF1, GPAT3, NEO1, TMEM59, GAS6, TREM2, BOP1, VAC14, SSB, CAV3, FABP1, KCND2, CSF1, KATNAL1, RIPK2, PRKAG2, HAP1, PABPC1, CLCN4, HMGB1, LYST, KLK3, OPN1LW, RASGRP1, EPB41L2, SELENOF, CD53, GLRX2, HSPA1B, PLXNB2, IL10, RAD51AP1, GUCY1A1, UVRAG, TMED9, RBM14, DEFB114, KASH5, SNX4, SIPA1L1, GBP5, CCL17, SSRP1, DVL1, PPP6R1, CD79A, PITPNM2, MBL2, KITLG, CLPTM1, WDR47, PDCD4, EIF3A, RASSF2, SH2D1B, ZFHX3, MFAP3, RNH1, FGF10, CCR3, TFAP2A, STXBP1, DIP2B, HIF1A, POGZ, ZMPSTE24, CD80, PREX1, ING1, WNT3A, PDGFC, TTLL3, SLC25A27, PLAG1, SORBS1, SLC6A4, DIPK2A, MCUR1, PSEN1, DCN, SLC22A2, SLC10A1, IFT46, SLC16A14, POLR3GL, NEK6, H3-3A, TMEM178A, EIF2AK4, UQCRQ, TASOR, CDH3, NPHS1, GATA4, SUPT3H, TPM1, PIP5K1C, NME2, JPH1, CHTF8, RMI1, EBF4, RNF152, FBXL15, CFHR4, FGFR2, CSPG4, TRIM6, POM121L2, CCL14, CXCL13, LRRTM3, PLCG2, CYP26C1, GNB3, SUV39H2, DHX36, PRUNE1, FCGR2B, NDUFA6, GLS, NKX3-1, CHMP3, IGLL1, SMOC2, CDK13, GPR37L1, FBLN2, EFNA1, TBC1D15, NSUN2, IRF4, FPR2, NDUFB2, PIK3R2, TMEM168, S100A8, ZNHIT3, GPR55, FOXO3B, NTRK1, TOP2B, MTOR, KIF14, EXOC6B, EIF2AK1, RPS13, ZDHHC17, BEND5, DPP4, CCR2, CTNNB1, FBXO7, FOXA3, VPS18, OR2S2, TNFSF12, TCIM, CLNK, PIH1D1, FBXO10, EPGN, CDH4, VIL1, SPIN3, CLDN5, NFKBIA, MCAT, CTBP1, DNAH11, RIC8B, RECQL5, TMEM175, KCNE2, CCDC102B, PAX5, GRIK2, DPF3, EXD1, PTK2B, ELL, PLN, NCR3, OR14C36, GPR137, BMP2, TBX5, PROX1, EML1, EREG, NOS2, HSPA9, MTMR2, TBC1D2, STRADB, PPID, GATA3, OGT, SDCCAG8, CAMP, CDC27, LNPK, FERMT1, HDAC11, RPH3AL, CRISPLD2, CCDC187, KCNA3, CDC25C, NOP14, SLC9A6, HCN3, SYT1, FOXH1, SEC24B, UBQLN2, RUNX2, GRIN2A, CTAGE15, PTF1A, CDCA8, RBM7, SWI5, TREX1, CYP4B1, RBMY1B, RSPH4A, KRT25, ITGB7, ENDOD1, PSME3IP1, CAMKK2, CHMP6, DMTN, DTX3L, NEU1, NLGN4Y, MAD2L1, HRG, FERMT2, PDYN, ATP6V1H, EFNB3, VRK1, MTCH1, GBF1, WNT5A, ST6GALNAC4, MEGF8, MYH6, ISCU, SMARCD2, BCKDHB, CASP8, GRAMD1B, KCNJ8, PPP1R10, IL23A, C1QTNF3, EXO5, PPARGC1A, CPNE5, TTI2, TGFB3, CHGA, EPHA7, EPS8, RAB11FIP3, UPF3A, NBDY, SMN2, G6PC1, F9, TRPA1, NRARP, LRP4, CPEB3, CEP131, PATZ1, SEMA4B, POFUT2, FKBP1B, PERP, CPTP, SHH, CCL27, SPINK2, RPS6KA5, GPM6B, MT-ATP6, MED11, RAD1, DNAAF2, IFITM2, PARK7, FZD4, CARMIL2, PITX3, STK26, RPS4X, COBL, CCL21, COX6B1, EXT1, GUK1, CCL8, SYT7, UBE2L6, COX7B2, NEXMIF, FRG1, ETV6, H1-0, GJA5, NRBP1, DLC1, RBM4, MAPK1, RABEPK, SLC7A11, PPARA, TNNT3, MTR, PRMT3, KLF4, GSR, KDM5A, HLA-DMB, HLA-DPB1, CYP7B1, SLIT2, LETM1, PHF8, TNFSF14, ELP1, PHOSPHO1, MAGEL2, CXCR2, POMT2, CAMK2A, PBLD, SESN2, CD46, DMRT1, THBS1, NLRP6, TRERF1, C3, POU2F2, NGDN, PPIE, CYBB, EIF2B2, PTPN6, JUNB, NEBL, TARM1, GLRA1, RHEB, RAB7B, LRPPRC, HES1, GDF9, MIS12, PUM2, FASLG, SFTPD, FER, CDX1, NUPR1, SCPEP1, GPR150, SMPD3, CHRNA9, CLIC4, NAGLU, SH3YL1, TOE1, IL1A, SOX9, HLA-DQA1, SMC2, PFKFB2, SLITRK1, PGAP1, PRKN, FZR1, TRIP13, INPP5D, SLC44A1, IFNGR1, HFE, DNAJB1, NT5C2, RAB33B, CCDC91, HTR3E, ITGAM, EPHB6, FGL2, TGFB1, VEGFA, FKBP1A, CMKLR1, CDK11A, MARCHF7, ZYG11B, PYROXD1, NR4A3, UQCC2, FUT8, CLDN3, PPP3CA, TSLIG1, HAAO, ARMC5, LATS1, CTNNA3, TMIGD3, TMEM201, MAFG, LRRTM1, MFAP2, SCN3B, TAF10, CASP4, TNKS, CORO7, CD300LG, INCENP, PF4V1, CACNA1E, SLC44A2, LPIN3, CD36, CABS1, PDGFA, COL9A1, BET1, LRRK2, DNAI2, ATP6V1B2, HECTD3, KRAS, PTPN11, OASL, NEK1, CLEC4M, HID1, MANF, FOXC2, CNTF, NAA10, PNPLA6, NFATC4, ROPN1B, CD209, CEP44, HYAL1, DUSP22, DGAT2, MAPK11, RPL10, CLN3, PRKAR1B, PCDHB1, SIRT2, PTCH1, SRC, CTAGE1, FBXO31, SERINC5, TRPV6, SYNGR1, FGL1, CREB3L3, CAV1, MAGI2, GJB2, SVBP, KPNA2, RNF151, MLH1, PTGES, THNSL2, LPA, CLASP1, TIPRL, OPRM1, FRMD8, TFAP2C, MAP3K8, POU2AF1, LRP8, SMARCD3, RASGEF1B, VAMP3, B3GLCT, SAMHD1, DDB2, KANK4, CX3CR1, DICER1, MALT1, METTL3, EGR1, HAVCR2, NOD2, GPR33, TRRAP, KCNJ3, CD74, PEX5, OPN4, IGF1, PIK3C2A, TRMT61A, NDFIP1, DYRK1A, CSF3R, DSG4, KAT8, HLA-DRB1, EPHB1, SASH3, ERBB3, PHETA2, DACT1, ESAM, FOXO1, NOMO2, NR4A2, INS, SNCA, CTSC, SYNJ2, SYPL2, CYP11A1, HSPA8, GNA15, CHRNA7, CCND2, CFAP47, C1GALT1C1, IDH3B, CFAP99, TACR2, ZC3H12A, DDB1, CDK5R1, OR2Y1, THBS4, VPS53, GPRASP3, MAVS, TRPM5, PITPNM3, MTERF4, YJU2, CYP19A1, ITGB2, HNRNPA1, EPS15, TPSB2, CASP3, NLGN1, NETO1, SYK, CAMK2G, DPAGT1, H1-10, IL4I1, PRKCB, SLC5A12, CEP89, TAF11L6, CPB2, CTNS, LGALS3, RAB40AL, LARGE1, PHB2, RTN4, RAB3A, DCTPP1, RBP4, STAT3, DNAJC2, EFNA5, HESX1, CATSPER3, CYP4F2, HTR3D, KLRK1, CDH2, CTSL, PKIB, AZIN1, SCAMP1, IGSF21, NAV3, SRI, CATSPERG, HPF1, CKAP5, RHOJ, BLOC1S5, FZD3, RING1, PCNT, PTTG1IP, GRSF1, MDM2, SDC4, KRT1, RGS7, DNAJA1, SERPINE1, SEMA4G, TOX, TEKT4, IRS2, EGF, EDN3, DBH, IGF2, EZH1, GNA12, MYOCD, DGUOK, UCN3, ISG15, GABRA1, FOXD1, CTDSPL2, ROR2, SPRY4, SMAD2, TFDP1, E2F1, WNT2, GDI1, LTBP4, DESI2, FBXL2, KDR, SHISA6, INTU, CNGB3, TDRD5, GPT, TRIM45, GLO1, PTK2, GJB3, NKX6-1, SIL1, ATAD3A, WDR48, CFAP20, KCNJ11, CCN3, INTS12, CENPT, DDX1, IRGM, SLC52A2, NUGGC, WNT11, SRY, DCAF5, PTGIR, SLIT3, EZH2, OR2L13, GAB1, RTEL1, TTBK1, CALHM5, GCLM, IL6, CUL3, ITGB1, CUL7, NCKAP1, CAPN3, UCP2, ULK3, SLC15A3, CTTN, PSMA3, EGFR, GNAI2, HMGCS2, LHCGR, C4B, LIPM, ID3, SIX3, CALR, PNP, TRIM46, HSF1, CD160, MAP2K1, CFAP61, DDX5, FLCN, PDGFB, BCL2L11, NARF, WDR77, SOD1, RFWD3, FBXO30, CUL5, UROS, RNF31, DRD2, CAPN12, KCNJ13, CDC50B, NPR2, CDK1, CDKL5, ZBTB17, PLCB1, CDC25B, GSTM2, ISLR2, CFAP53, ROCK2, PPP2R5D, SLAMF1, MYF5, DRD4, TJP1, PDK3, TNFSF18, HOMER3, LOC102724159, NCBP1, HSPD1, GH1, CNMD, KCNK5, TMEM38B, CSK, SCNN1B

Column: peerj-13-20467-s006.xlsx-c5_go_v2023_2_Hs_symbols-Unnamed_198
Genes (853): DIPK2A, PRKCD, CUL7, UBTF, PHOSPHO2, DUSP3, WDR41, FIBP, POPDC2, LRRTM2, FBXW8, C20orf173, FOXD2, FBXO5, MIS18A, CPEB3, GRAMD1C, CCDC124, KCNA4, EIF2AK4, IFNGR2, DKC1, ITGB2, CDK5, OR2L2, PDPK1, BLTP3B, HCLS1, MOV10, ARSA, PLPP1, CHRM5, VCP, LGALS9, RRP1B, RNF207, PFKL, NOP2, SIX6, CXCL1, IFT54, GPRASP3, KATNAL2, TRMT61B, FOXJ1, FERMT2, DAG1, EZH2, HPCA, REC114, KAT2B, JUND, TPH1, RPS6, CKS1B, MTRR, CR1, ELP2, STK11, NLN, TOMM7, MACF1, E2F2, KCNMA1, FES, HPRT1, CHMP7, CAMSAP1, ROCK1, CCL3, PAXIP1, EXOG, JCHAIN, CASP8, TTLL6, CAMK2B, ETV1, MLH1, RAB10, DYNLL2, TAF5L, SYNE2, TBC1D1, S100A9, ENDOG, YTHDF1, DNAH12, SMAD3, TJP2, PPP1R10, FGFR1, C1QTNF4, GCN1, WASF1, CUL9, CD164, CIB2, DDX17, CYP4F3, MED12, C5, RCC2, STAT5B, HLA-DQA1, LRRTM4, RPL10A, IL27RA, RAB8A, PTGS1, PIK3R3, TRPM2, EPS15L1, TM4SF5, MEGF9, NSD2, PDGFB, TYROBP, ZHX2, CACNA1F, MFHAS1, RFX4, TNMD, BMP4, FBXO40, IP6K1, PTPRN, CARD18, HLA-DQA2, TCAF1, GABRA2, SNCA, CFAP77, FRMPD1, PPARA, CPNE6, RAC1, SFRP5, CARD10, FBXW5, WNT4, HSPA1A, RGCC, DHX15, POLR3H, CD8B, SIAH2, USF1, NXN, INO80, SIL1, SFXN1, COLEC10, EMP2, CLEC7A, ALOXE3, GHRL, CDK2, PRRX1, CFHR5, C1GALT1C1L, PPP3CB, GH2, PPP2R3C, ROMO1, MYOF, SEMG1, SLC7A11, FGFR3, TNF, EFNA2, PCSK1, TBC1D20, CATSPERZ, SCN4B, PTPN22, PRKAR2A, CD80, PRDM7, RAMP3, PI16, KPNA3, HNRNPA2B1, NODAL, SLC5A2, CUL3, LAMA5, DLG1, CXCL12, FLVCR1, KLK5, TGFB2, BET1L, OCA2, CTNNA1, DDB2, DVL1, MAPKAPK2, USP30, TPM2, DCAF6, NDC80, RGS19, SIMC1, CASP3, OPHN1, NHERF2, HRK, BET1, ELL3, FGFRL1, TSPO, CEP95, IL1B, CEP290, ELF4, EGF, NPHS2, VPS37B, NGRN, ZCCHC7, NCBP2, KCNK6, HPSE, GRIN2D, TDRD6, MUL1, CDC16, MNS1, NDUFB3, GABARAP, UNG, KIF4B, CENPW, TREX1, SYT8, HOMER1, PDGFRB, HLA-DOA, ITGB1BP1, EIF2B3, MECOM, FPR3, TRIM58, RAB11FIP5, CLSTN1, PDGFD, CASP4, IRF7, TRIM75, H3-3B, EXD2, GPC3, L1CAM, MYH7, IL23R, WNT2B, HSPA8, INSR, CIB1, GATA5, BRAF, MAP2K2, CYP1A1, THNSL2, HSPA9, KCNJ4, CASR, ZDHHC8, DGKA, EIF2AK2, CDH4, RASGEF1C, PLA2G3, GLS2, RIPK2, PDE4D, TTN, PCID2, CDK5R2, NCBP1, GPR34, SYT6, LACC1, NCAN, RNF167, ITCH, ERCC2, PYCARD, RIPK3, STX4, DUOX1, ENY2, SMC3, SRC, HMOX1, MAD2L1BP, COBL, ITGB3, RTN4R, NCK1, ROM1, DDX27, CADM4, CAD, FKBP1B, MFAP5, HAP1, DLL4, WEE2, WDR48, BCKDK, RAB14, GNAI1, TNFSF4, IREB2, IFT122, RGN, MAL2, CAPNS2, NCKAP1L, DLG3, SOCS4, HSP90AA1, FTO, NME7, NDUFA7, CHTOP, RAD21, CLASP2, PARL, NOS3, ENTPD7, DLL1, FRMD7, TBC1D5, PCSK6, GRIA1, HLA-DRB3, YJU2B, CTBP2, PTPRF, PRMT5, GEM, LRRC26, CALHM6, CREB3L4, CCND3, GLT6D1, GRM1, CTSS, CD63, PIK3R1, INHBB, SERP1, PCK2, SLC7A7, DNAJC21, SLC6A11, TMEM64, UCP2, TRIM65, ISG15, CCL15, CYP8B1, HSPD1, CX3CL1, RBBP8, HECTD4, COTL1, NT5C3A, CNNM2, TPPP, NOMO3, HTR3E, MAPK1, SEMA3F, CHRNB2, FFAR3, CTSH, TRIM27, LY86, GATA1, SUZ12, RASD2, FADD, CMKLR2, IQGAP3, OLA1, SYP, RACGAP1, CDX2, REG3G, POLB, TNK2, RBPJ, ICAM1, METTL4, MAPK14, CYC1, SKOR2, CYP11B1, CYBA, DNAI3, SYT10, TPM1, VMA12, IGSF9B, DDIT3, IDH3G, PHLDB1, THBS2, RPS14, PITPNM3, FBXO38, VRK2, PPBP, KCNE2, SCARA5, PAX6, DPP6, HADH, ERBB4, ZIC3, CCR4, IL4R, OPA1, RAB27A, VGF, TNFSF18, SPACA3, OPN5, PLSCR3, ROPN1L, HIPK1, IKBKE, SPIDR, CDC25C, CDK11B, GRIK3, CTTN, CYP4F11, TERT, MYB, SORD, EPHA2, EXT2, IGF2BP1, DMRTA2, GNB4, RPH3AL, ZDHHC2, MECP2, DIRAS1, DTL, DSTYK, PLEKHA1, FBXL16, SLC9A1, SNX6, MBL2, CXCL16, FIBCD1, MAPK11, PPP2R5E, SMARCE1, DNER, KCNRG, RUVBL1, ITPKB, GDI2, KIFAP3, ZNHIT6, CCNC, CARD16, SFRP1, DNAJA1, VPS54, LIPN, TSSK1B, FZD7, OSBP, CFAP65, CCSAP, LIAS, SNIP1, FZD5, PRKN, WFS1, VAMP4, EGFLAM, BPIFA1, SLC75A1, NSMF, EGLN3, PGF, PKIG, PTGS2, PCDHB10, SLC16A2, PSEN1, TRPV1, LONP1, METRN, NIPBL, SFN, SDR16C5, RAB40B, ERBB2, PSPH, OSR1, RACK1, KCNJ14, GPT2, MCEE, OPTN, CTPS1, SORL1, OR2T1, SIRT4, TMEM98, VPS13A, IST1, CTDNEP1, EGFL7, OR4C6, SATB2, UBR3, DNAAF3, DDX1, CSNK2A2, XRN1, TADA3, CSPG4, KAT5, LRP8, PICALM, LYN, P4HB, IL12A, MYF6, CCR1, CFAP206, ESM1, CTNNB1, NUAK1, EXPH5, TGFB1, CHMP6, CRCP, THRB, NDE1, SOD2, GPAT4, PLPP6, HK2, GDNF, KLHL12, CNTN1, PDK2, LTF, TBC1D10C, INTS13, CMKLR1, CD1D, SYNGR2, NR1H4, TRIM62, CLN5, PPARG, SCO2, IGFBP2, PRKG1, IFITM3, NR2E1, SLC52A3, PREB, LRRC10, CAMP, CFAP54, IFT38, HCK, NECTIN2, VTI1B, NOG, MAS1, CBARP, CDC42, SLC22A5, MAP2K4, NEK10, STYXL1, H2AZ1, TUBB4A, UBE2N, MAP1A, CAPN13, HHIP, CYP27C1, FBLN5, NLGN1, HDAC6, LTA, G6PD, TAF11L7, DRD5, SPRY4, DNM1L, RELA, CTTNBP2, SCAMP2, CAVIN3, SYT1, B3GNT2, CTAGE15, OR14I1, SPINK5, NFKB1, TGFB3, CCDC39, SLC22A3, KIF14, DET1, CD53, NEO1, CD33, SYCE1, USB1, CCL18, SLC39A8, F11R, FOXO4, PDE4A, CREBBP, GDI1, DIP2B, SP3, OTULIN, HCN4, STK3, DDX54, UPP1, SYAP1, DEFB124, LSM5, HSPH1, TWIST1, GLRA2, GPHN, SLC1A1, PIK3CG, TMEM119, SH3PXD2A, ST8SIA1, ST8SIA4, SEMA5A, RAD51B, ERN1, TNFRSF10A, CLDN4, CAV2, HINFP, EEF2K, LATS2, FOXA1, SLIT3, VTCN1, GNAQ, SDCBP, PIH1D2, HTRA2, HEG1, FGF4, RSPH6A, HDAC2, CDKN1A, RBM10, SLC15A4, ATP7A, COL9A2, EPS8L1, NHLH2, FADS1, NF1, GPR173, CD22, CDC27, TPSD1, GPR55, IRS1, SPI1, GJB6, PTAFR, CEP63, DYRK1B, PTK2B, MT-ATP8, CREG1, JPH2, BCL2L13, BLOC1S6, THOC1, EPHB2, H1-2, SUPT6H, CSF1R, SP5, NUP62, RAB3GAP1, UBE2A, PTPN11, SLC11A2, PNPLA7, SEMA3E, STMN1, SHOX2, WARS1, DSC3, IFT52, MATR3, SPIN4, RPL13A, PLA2G4A, DPM1, PPIG, PCSK9, RBMY1D, SEMA4C, EVL, SHLD1, TFEC, EGR1, PLXNB3, HROB, NABP1, GSK3A, KCNE4, UGT2B7, NRP1, JCAD, HMGB2, MAP4K1, CDK1, CDH5, NCKIPSD, SMARCD3, DCSTAMP, NFKBIZ, PPP3CA, CTAGE4, PSMD1, FCN1, CLDN6, RIN1, MTX1, CCL22, SMAD4, RIN2, CLU, ITM2A, LACRT, FXYD7, TAF1L, CD3E, SLC8A3, EIF4A2, LGSN, IGLL5, TRAPPC2, GPR137B, MBTPS2, CTH, PGAP2, PTGES3, STAC, CATSPER4, PPAT, IQGAP1, KLHL25, CD81, SLC9A7, LRRK2, NDRG4, MTMR3, RAB3B, CLCN5, IL15, GBX1, CALR3, CORO7, PENK, ID2, MDK, PEX10, EIF6, ATAD3B, FBXO11, S100A8, TANK, SMAD7, FOXE3, FGF16, CD83, FLNA, OPN1MW, LCE1D, SFRP2, GRK5, SCG5, MED1, PLA2R1, DNAJA3, AZIN2, GUCY1B1, NOD2, HNRNPU, FASTK, TFRC, SLC44A2, RHOQ, COX7B, TMEM259, CPEB4, CDHR1, DSG1, OR2Z1, KCND3, DSCAML1, MAP3K7, GAB2, WNT5A, LYPD3, KNG1, KDM1A, VNN1, XKR8, PAIP1, KIF16B, LPXN, PIK3CA, TASOR2, ING4, CSNK1A1, DDR1, RHOA, MICU2, HDAC4, PIAS1, CHUK, RNF152, RPS6KB1, TBC1D16, EGR2, HM13
